Paper: PMC9668792
Gene lists read by software from the paper's tables and supplementary files (Rummagene). Names were converted to human gene symbols, whatever the organism studied; row order is not kept.

Column: 12185_2022_Article_3470.nxml--Mutation_gene
Caption: poor clinical outcomes. Epigenomic abnormalities are deeply involved in disease pathogenesis and mechanisms (Table **1**)  Genetic abnormalities of epigenetic regulators in T-cell lymphomaTET2DNMT3AIDH2KMT2DSETD2
Genes (5): DNMT3A, IDH2, KMT2D, SETD2, TET2
